Paper: PMC6346684
Source: Rummagene, which extracts columns of genes from supplementary tables. Genes are given as human symbols even where the study used another organism, and not in the table's order.

Column: Table_2.XLSX-Sheet1-Table_S2_Cytokine_matrix
Caption: of 23 cytokines in lung tissue homogenates of C57BL/6J and C57BL/6NJ mice (Supplementary Table **S2**)  Click here for additional data file
Genes (23): CCL11 CCL2 CCL3 CCL4 CCL5 CSF2 CSF3 CXCL1 IFNB1 IFNG IL10 IL12B IL13 IL17A IL1A IL1B IL2 IL3 IL4 IL5 IL6 IL9 TNF
